Paper: PMC12710836
Source: Rummagene, which extracts columns of genes from supplementary tables. Genes are given as human symbols even where the study used another organism, and not in the table's order.

Column: FSB2-39-e71366-s001.pdf-0-Genes
Genes (9): BDNF, CNTF, EGF, FGF2, GDNF, IGF2, NGF, NTF3, VEGFA
